Paper: PMC2943625 (part 2 of 2)
Source: Rummagene, which extracts columns of genes from supplementary tables. Genes are given as human symbols even where the study used another organism, and not in the table's order.

Column: supp_gkq287_SupplResults.xls-Result_trips_global-Modulator_Gene_Symbol
Caption: Supplementary Data
Genes (292): ACACA, AKAP13, ANTXR1, ANXA3, AR, ARNT, ATF2, ATF7IP, AURKA, BAG1, BCAR1, BCL3, BCL6, BDNF, BMAL2, BRCA1, BRCA2, BRD8, BRF1, BRIP1, BTG1, CALM1, CAMK2A, CAMK2B, CAMK2G, CASP1, CASP3, CAV1, CCL18, CCNA1, CCNA2, CCND1, CCNE1, CCNT1, CDC27, CDC6, CDK2, CDK6, CDKN2A, CDKN2C, CDKN3, CEBPA, CEBPD, CHD3, CHD9, CITED1, CITED2, CITED4, CLTC, CREB3L1, CREB5, CREBBP, CSF2RB, CSH1, CSNK2A1, CXCR4, DAB2, DDC, DHCR24, DHX9, DVL2, E2F2, EBI3, EFCAB6, EFEMP2, EGFR, EIF2S2, ELF3, EN1, EPHB2, EPN2, EPOR, ERBB2, ERG, ESR1, ESR2, ETS2, ETV1, EWSR1, FABP1, FBLN1, FHL2, FKBP5, FLI1, FLNA, FLT1, FOSL2, FOXA2, FOXO1, FOXO3, FUS, FXYD6, FYN, GATA2, GATA3, GLRX, GNAI1, GRIN1, GSTM4, HCFC1, HEXIM1, HEY1, HHEX, HIPK2, HMGA1, HMGA2, HMGB2, HNF1A, HNF4A, HOXA9, HSF1, HSP90AB1, HSPA4, HSPB1, IFI16, IGF1R, IL2RG, IRX4, ISL1, JAK2, JMJD1C, JUN, JUND, KAT6A, KIT, KLF1, KLF4, KLF6, KRTAP4-12, LAMA4, LCK, LMNA, MAF, MAFB, MAGI1, MAPK1, MAPK11, MAPK14, MAPK8, MAX, MDFI, MDM2, MED1, MED24, MEF2C, MEIS1, MEIS2, MIS18BP1, MITF, MSX1, MSX2, MTA2, MXD1, MYC, MYO5B, MYOD1, NAB2, NCOA6, NCOA7, NCOR1, NCOR2, NDN, NFATC1, NFE2L2, NFIB, NFKBIA, NFYA, NFYC, NPDC1, NQO1, NR0B1, NR0B2, NR2E3, NR2F1, NR2F6, NR3C1, NR5A1, OGT, PAFAH1B3, PAK1, PAK6, PAX8, PBX1, PCDH1, PDGFRA, PER3, PIAS4, PIK3R1, PIK3R3, PITX2, PLAGL1, PML, POU4F1, POU4F2, PPARGC1A, PPARGC1B, PRDM2, PRKCA, PRKCD, PRKD1, PRKDC, PTEN, PTPN1, RAB34, RARB, RB1, RBFOX2, RBM39, RBPMS, RRM2, RUNX1, RUNX1T1, RUNX2, RXRA, RXRB, RXRG, S100A2, SAFB2, SERPINB9, SF3A1, SKIL, SKP2, SMAD2, SMAD3, SMAD4, SMARCA4, SNCA, SNRPN, SORBS1, SOX10, SOX11, SOX8, SP1, SP3, SP4, SPDEF, SPI1, SRC, SREBF1, ST6GALNAC2, STAMBPL1, STAT1, STAT5B, STK11, STRN, SULT1E1, TAF4, TAP1, TCF20, TEK, TEP1, TFAP2A, TFAP2C, TFDP1, TGFB1I1, TGFBR2, TGFBRAP1, THRA, THRB, TIAM1, TLE1, TNIP2, TOP2A, TP53, TP63, TPM1, TPM2, TRIM59, TRIP6, TSC2, TSC22D3, TUBA1A, TUBA1B, TWIST1, UBE2I, UBE3A, VDR, VHL, WT1, WTIP, WWOX, WWP2, XBP1, ZBTB16, ZBTB17, ZBTB7A, ZFHX3, ZIC1, ZKSCAN7, ZMYM2, ZMYND11, ZNF83

Column: supp_gkq287_SupplResults.xls-Result_trips_global-Factor_Gene_Symbol
Caption: Supplementary Data
Genes (57): AR, ATF2, BCL6, BRCA1, CEBPA, CEBPD, CREM, E2F1, E2F2, EGR1, ELK1, EPAS1, ERG, ESR1, ESR2, ETS1, ETS2, FLI1, FOS, GLI1, GLI3, HOXA10, HOXA5, HOXA9, HOXB13, HOXB9, JUN, LEF1, MYB, MYBL2, MYC, NFIC, NFKB2, PAX5, PAX8, PGR, POU2F2, POU3F2, PPARA, PPARG, RARA, RARG, RELA, SMAD2, SMAD3, SMAD4, SP1, SP3, SPI1, STAT1, STAT5B, TAL1, TFAP2A, TFAP2C, TP53, USF1, WT1

Column: supp_gkq287_SupplResults.xls-Result_trips_global-Target_Gene_Symbol
Caption: Supplementary Data
Genes (581): ABCA1, ABCB1, ABCB4, ABCC3, ABCC4, ACACA, ACOX2, ACP3, ACSL1, ACVR1C, ADA, ADAM28, ADAMTS1, ADAMTS3, ADARB1, ADD1, ADH6, ADM, ADRA1A, ADRA1D, ADRB1, AEBP1, AGT, AGTR1, AKR1C1, ALDH1A3, ALDOA, ALDOB, ALOX5, ALOX5AP, AMPH, ANGPT2, ANGPTL4, ANK3, ANPEP, ANTXR1, ANXA13, AOX1, APLN, APOA1, APOE, AR, ARSB, ATF2, ATP2A3, AVP, B3GAT3, BAG1, BAX, BCAT1, BCL2, BCL2L1, BCL3, BCL6, BDKRB1, BIRC3, BIRC5, BMP6, BRCA1, BRCA2, BTK, BUB1B, C9orf72, CA2, CA9, CAD, CALB1, CALB2, CASP1, CASP10, CASP8, CAT, CAV1, CAV2, CBS, CCL2, CCL5, CCL7, CCN1, CCN2, CCN5, CCNA2, CCNB1, CCND1, CCND2, CCNE1, CCR2, CCT8, CD14, CD163, CD36, CD4, CD40, CD44, CD5, CD53, CD6, CD69, CD79A, CD80, CD9, CDC25C, CDH1, CDH16, CDH3, CDH5, CDK5, CDKN1A, CDKN2B, CDKN2C, CDKN2D, CDX1, CEACAM5, CEBPA, CEL, CELF1, CELSR1, CENPF, CERS3, CETP, CFTR, CGA, CHGA, CHI3L1, CHRM3, CIITA, CITED2, CLDN2, CLDN23, CLTC, CLU, CNTN1, COL11A1, COL1A1, COL3A1, COL6A1, COL6A2, COL6A3, COL7A1, COX7A1, CPS1, CRHBP, CRYZ, CSF1, CSF2, CSF3R, CSN2, CSNK2A1, CSTA, CTSD, CTSK, CX3CL1, CXCL12, CXCL5, CXCL8, CXCR4, CYBB, CYP11A1, CYP19A1, CYP1A1, CYP1B1, CYP3A4, CYP3A7, CYP4A11, CYP7A1, DBH, DCLRE1C, DDIT4, DGKA, DHRS2, DHX34, DKC1, DMD, DPYD, DSG2, DSG3, E2F1, E2F5, ECM1, EDN1, EDNRB, EFEMP1, EGF, EGFR, EHHADH, EIF4E, ELN, ENAH, ENG, ENPP3, EPO, ERBB2, ERG, ERN2, ESR1, ESR2, ETS1, ETS2, EXO1, F12, F2R, F3, FABP3, FAS, FASN, FBLN1, FBLN2, FCAR, FCER1A, FCER2, FCGR1A, FGF1, FGF13, FGF2, FGF8, FGFR1, FGL2, FLI1, FLT1, FN1, FOS, FOXA2, FOXD1, FPR1, GABRA4, GADD45B, GADD45G, GALNS, GALNT3, GAMT, GAS1, GATA1, GATA2, GATA3, GBP1, GH2, GJA1, GLP1R, GLYAT, GM2A, GNAI1, GNLY, GNRH1, GPC3, GPR158, GPX2, GRIN2D, GSTP1, GUCY2C, H2AC18, H2BC21, HES1, HEY1, HFE, HK2, HLA-C, HLA-DOA, HLA-DRA, HMGA2, HMGCS2, HMMR, HMOX1, HNF4A, HOMER3, HOXA10, HOXA4, HOXB8, HOXB9, HOXC13, HPGD, HPSE, HRH1, HSD17B1, HSD17B4, HSPA1A, HSPB1, HSPD1, ICAM1, ICAM4, IER3, IFNG, IGF1, IGF1R, IGF2, IGFBP1, IGFBP2, IGFBP3, IGFBP5, IHH, IL15, IL1A, IL1B, IL24, IL2RA, IL3RA, IL6ST, IL7R, IMPA2, INSR, IRS1, ITGA2, ITGA4, ITGA6, ITGAL, ITGAM, ITGAX, ITGB1, ITGB2, ITGB3, JAK3, JUN, JUP, KCNH8, KCNMA1, KCNMB1, KCNN3, KDR, KHSRP, KISS1, KLK14, KLK15, KLK3, KLKB1, KRT16, KRT17, KRT18, KRT19, LAMA4, LCAT, LDLR, LEF1, LEP, LGALS3, LHCGR, LIF, LIPA, LIPC, LIPE, LOX, LPL, LRIG1, LSP1, LTB, LTC4S, MAGEC3, MAP2K6, MAP4, MAP4K2, MAPT, MBP, MCL1, MCM7, MDK, MDM2, MEP1B, MET, MGAT5B, MGP, MIA2, MMAB, MME, MMP11, MMP12, MMP13, MMP2, MMP26, MMP28, MMP3, MMP7, MMP9, MNDA, MSR1, MUC1, MUC2, MUC4, MUC5AC, MYB, MYBL1, MYBL2, MYC, MYO6, NAT1, NCAM1, NCF4, NCOA6, NCR2, NDRG1, NELL1, NFATC4, NFKBIA, NHLH1, NHLH2, NKX2-1, NME1, NOL3, NOS1, NOS2, NOS3, NOX1, NPY, NQO1, NR0B2, NR3C1, NR3C2, NRCAM, NRG2, NRP1, NT5E, NTF3, NTRK3, OAS2, ODC1, OVGP1, OXT, OXTR, P2RX1, P2RX2, P2RX5, PCK1, PCSK6, PDE4DIP, PDE6A, PDE7A, PDE9A, PDGFB, PDGFC, PECAM1, PEG3, PENK, PERP, PES1, PF4, PFN2, PGC, PGR, PIGR, PKD1, PLA2G4A, PLAT, PLAU, PLAUR, PLK2, POU1F1, PPARA, PPARG, PPBP, PPIA, PPP2R2C, PRDM2, PRF1, PRKCA, PRL, PROC, PSAT1, PSEN1, PSEN2, PSG1, PSMB9, PTGDS, PTGS1, PTGS2, PTHLH, PTK2B, PTPRC, PTPRG, RAG2, RARA, RARB, RB1, RBP3, RECK, REN, RET, RETN, RGL3, RNF128, RPS15, RUNX1, RUNX2, S100A6, S100A9, SAA1, SCGB1A1, SCML4, SCNN1G, SELE, SEMA6B, SERPINB5, SERPINB9, SERPINE1, SERPINF1, SFN, SFTPB, SFTPD, SHH, SHMT1, SHMT2, SLC11A1, SLC16A14, SLC19A1, SLC19A3, SLC1A4, SLC22A6, SLC22A8, SLC25A21, SLC39A14, SLC6A4, SLCO4A1, SLPI, SMAD4, SMARCA1, SMARCA2, SMPD1, SNTB2, SOCS2, SOCS3, SP1, SPHK1, SPIDR, SPP1, SPRY2, SRC, SSTR2, STAR, STXBP5L, SULF2, TAC3, TCF7L2, TEAD4, TERT, TF, TFAP2A, TFAP2C, TFEC, TFF1, TFF3, TFPI2, TFRC, TG, TGFA, TGFB1, TGFB2, TGFBR2, TGM1, TGM4, THBD, THBS1, THPO, TIMP1, TIMP2, TIMP3, TIMP4, TK1, TLR4, TNC, TNFRSF10A, TNFRSF11B, TNFSF10, TOP2A, TP53, TP73, TRA, TRPS1, TSC22D3, TSHB, TYROBP, UBE3A, UCP3, UGT2B17, UHRF1, VCAM1, VEGFA, VIPR1, VWF, WARS1, WDHD1, WNT7A, WT1, XDH, ZNF395, ZNF540
